Paper: PMC9886283 (part 180 of 238)
Gene lists read by software from the paper's tables and supplementary files (Rummagene). Names were converted to human gene symbols, whatever the organism studied; row order is not kept.

Column: Table1.XLSX-target_module_dn_symbol-Unnamed_137
Caption: Click here for additional data file
Genes (2456): AAGAB AARS1 AATF ABCA3 ABCB1 ABCB4 ABCC1 ABCC10 ABCF3 ABHD17A ABHD18 ABI2 ACACA ACAT1 ACAT2 ACBD3 ACO2 ACOT9 ACOX1 ACOX3 ACSF2 ACSL3 ACSS3 ACTL6A ACTN1 ACTN4 ACTR10 ACTR6 ACVRL1 ADAM10 ADAM12 ADAM30 ADAMTS5 ADAMTS6 ADAR ADCY3 ADGRB1 ADGRE5 ADH1C ADH5 ADI1 ADIRF ADISSP ADK ADM2 ADNP2 ADORA2B ADORA3 ADSS2 ADTRP AFF1 AFG2B AGA AGER AGFG2 AGGF1 AGK AGPAT1 AGPAT4 AGPAT5 AIFM1 AIMP1 AK1 AK2 AK5 AKAP5 AKAP7 AKR1C1 AKR7A2 AKR7A3 AKT1 AKT3 ALAS1 ALDH1A2 ALDH3A1 ALDH3B2 ALDH6A1 ALDH9A1 ALDOC ALG5 ALG6 ALKBH4 ALPL AMD1 AMDHD2 AMOT AMPD1 AMPD3 ANAPC1 ANAPC13 ANAPC2 ANAPC5 ANGEL2 ANKFY1 ANKHD1 ANKMY1 ANKMY2 ANKRD2 ANKRD26 ANKRD27 ANKRD28 ANKRD36 ANKZF1 ANO10 ANP32B ANXA6 ANXA9 AOAH AP1M2 AP2S1 AP3B2 AP3S1 AP4E1 AP4M1 APAF1 APEX1 APEX2 APIP APOL3 APOO APPL2 APRT ARF1 ARF4 ARFGAP1 ARFGAP3 ARFGEF2 ARHGAP10 ARHGAP17 ARHGAP35 ARHGDIG ARHGEF1 ARHGEF12 ARHGEF15 ARHGEF17 ARHGEF4 ARHGEF6 ARHGEF7 ARID1A ARID3A ARL4C ARL5A ARL6IP1 ARMC8 ARMC9 ARMCX2 ARMCX4 ARNT2 ARPC3 ARPC4 ARPC5L ARPP19 ARPP21 ARSA ARVCF ASAP1 ASAP3 ASCC3 ASF1B ASIC2 ASNSD1 ASPH ASPM ASPN ASTE1 ASXL1 ATAD5 ATF7IP2 ATN1 ATOX1 ATP1B1 ATP1B2 ATP2C1 ATP5F1A ATP5F1B ATP5IF1 ATP5MC2 ATP5MF ATP5PD ATP5PO ATP6V0E2 ATP6V1B2 ATP6V1E1 ATR ATRNL1 AURKA AURKAIP1 AURKB AVL9 AVPR1A AZGP1 B2M B3GALT2 B3GALT4 B3GNT3 B4GALT3 B4GALT5 B4GAT1 B9D1 BACH1 BAG1 BAG3 BAG5 BAIAP3 BANF1 BASP1 BATF3 BAZ1A BBLN BBS9 BCAP29 BCAS2 BCAT1 BCL11A BCL7A BCL7B BCL9 BDH2 BET1L BEX3 BFAR BIN1 BIN3 BIRC5 BLCAP BLK BLM BLVRA BLZF1 BMI1 BMP5 BNIP3L BOLA1 BOP1 BPHL BRAP BRD3 BRD3OS BRD8 BRWD1 BTAF1 BTBD1 BTN2A1 BUB1 BUD23 BUD31 BZW1 C10orf95 C11orf68 C14orf132 C1D C1QBP C1QL1 C1QTNF1 C1orf50 C2 C21orf91 C2CD5 C2orf68 C3AR1 C3orf52 CA11 CA4 CA8 CA9 CACNA1C CACNA1H CACNA1I CACNA2D1 CACNA2D2 CACNB1 CACNG3 CALCOCO1 CALCOCO2 CALR CALU CALY CAMK2B CAMK2N1 CAMKK2 CAMKV CAMP CAMSAP2 CANT1 CAPNS1 CAPZA1 CAPZA2 CARD10 CARM1 CARS2 CASC3 CASP3 CASP7 CASS4 CAST CAVIN1 CBFB CBL CBS CBX8 CCDC57 CCDC59 CCDC68 CCDC85B CCDC86 CCDC88A CCL16 CCL22 CCL8 CCN1 CCN4 CCNA2 CCNB1 CCNB1IP1 CCNB2 CCNC CCND1 CCNF CCNG1 CCNH CCNI CCNT2 CCSER2 CCT6A CCT7 CCT8 CD151 CD164 CD247 CD320 CD40 CD6 CD81 CD9 CD93 CDC123 CDC14A CDC20 CDC23 CDC25B CDC25C CDC42EP2 CDC42SE1 CDC50A CDC5L CDC6 CDC7 CDCA3 CDCA8 CDH11 CDH13 CDH18 CDH9 CDHR1 CDIP1 CDK2AP1 CDK4 CDK5RAP3 CDK8 CDKL2 CDKL3 CDKN1A CDKN3 CDON CEBPB CEBPD CELF1 CELF2 CELSR2 CELSR3 CEMIP2 CENPA CENPF CENPI CENPN CENPT CENPU CEP15 CEP162 CEP164 CEP192 CEP295 CEP55 CEP72 CERK CERT1 CES2 CETN2 CETN3 CFAP46 CGGBP1 CHAC1 CHERP CHIC2 CHMP1A CHMP2A CHMP3 CHMP4A CHORDC1 CHRDL1 CHRNB1 CHSY1 CIAO2B CIAO3 CIB2 CILP CKAP2 CKMT2 CKS2 CLCF1 CLCN6 CLDN11 CLEC16A CLEC1A CLIC4 CLIC5 CLIP3 CLK4 CLMN CLPX CLSTN1 CLTC CLU CMA1 CMPK1 CNBP CNDP2 CNKSR2 CNN3 CNNM1 CNOT3 CNOT7 CNOT8 CNP CNPY2 COA7 COASY COG2 COG4 COL1A2 COL21A1 COL4A2 COL4A4 COL4A6 COL8A1 COL8A2 COLGALT1 COLGALT2 COLQ COMMD10 COPA COPE COPS3 COPS7B COQ2 COQ7 COTL1 COX10 COX5A COX5B COX6A1 COX6B1 COX7A2L COX8A COXFA4 CPD CPE CPOX CPT1A CRB1 CREB3 CRELD2 CREM CRK CRKL CRTAP CRYBG3 CRYZ CSAD CSE1L CSF1 CSF2RA CSF3 CSGALNACT2 CSK CSNK1A1 CSNK1D CSNK1E CSNK1G1 CSNK1G2 CSNK2A2 CSPG5 CSPP1 CSRNP3 CSRP1 CSTF2 CTAGE9 CTCF CTDSPL CTNNBIP1 CTNND1 CTPS1 CTR9 CTSD CTSF CTSL CUBN CUEDC2 CUL2 CUL4B CWF19L1 CXCL10 CXCL5 CXCR6 CYB5R4 CYP2D6 CYP2E1 CYP4F11 CYP7B1 CYTH2 DAG1 DALRD3 DAP DBF4 DBF4B DCAF10 DCAF17 DCAF4 DCLK2 DCPS DCTD DCTN3 DCTN6 DCTPP1 DCX DDB2 DDHD2 DDIT4 DDT DDX23 DDX25 DDX3X DDX41 DDX46 DDX5 DDX60 DEAF1 DECR2 DEK DENND1B DENND4B DENND4C DENND6B DENR DERA DGAT1 DGCR8 DGUOK DHCR24 DHCR7 DHRS1 DHX15 DHX32 DHX40 DHX57 DHX9 DIAPH2 DIDO1 DIMT1 DIPK1A DIRAS3 DIS3 DKC1 DKK1 DLD DLGAP5 DLX5 DMAC2L DNAAF2 DNAH6 DNAI4 DNAI7 DNAJA1 DNAJA3 DNAJC1 DNAJC17 DNAJC24 DNAJC8 DNAJC9 DNASE1L1 DNASE2 DNM1 DNM1L DNMT3A DOCK10 DOCK2 DOK1 DOK2 DOK3 DOLK DONSON DPEP1 DPEP2 DPH2 DPH5 DPP3 DPYD DPYSL2 DRAP1 DRC3 DSTYK DTL DTWD1 DTX4 DTYMK DUOX1 DUSP11 DUSP14 DUSP8 DUT DYM DYNC1H1 E2F1 EBNA1BP2 ECH1 ECHDC1 ECHS1 ECPAS EDA EDEM2 EDN1 EDRF1 EEA1 EEF1A1 EEF1A2 EEF1B2 EEF1D EEF1E1 EEIG1 EFNA1 EFNA4 EFNA5 EFNB1 EFR3B EFS EGR4 EHBP1 EIF2B2 EIF2B4 EIF2S2 EIF3E EIF3J EIF4A1 EIF4A3 EIF4B EIF4E EIF4EBP1 EIF4G3 EIF4H EIF5 EIF6 ELAPOR1 ELAVL1 ELP1 ELP4 EMC2 EMCN EML1 EML3 ENO1 ENOPH1 ENTPD1 ENTPD7 EOGT EPAS1 EPB41L2 EPHA1 EPHA2 EPHA5 EPHB1 EPRS1 ERBB2 ERBB3 ERBB4 ERCC1 ERG28 ERGIC3 ERH ERLIN1 ERO1A ERO1B ERP29 ESD ESM1 ETF1 ETFA ETFB ETV3 ETV7 EXOC7 EZH2 FA2H FABP5 FABP6 FAF1 FAF2 FAHD2A FAM107A FAM110B FAM110D FAM111A FAM114A2 FAM117A FAM13B FAM163A FAM171A1 FAM216A FAM53C FANCG FANCL FARP1 FARS2 FASTKD1 FASTKD4 FAU FBL FBXL15 FBXL18 FBXL6 FBXO2 FBXO21 FBXO42 FBXO5 FBXO7 FBXW4 FBXW7 FCGR2C FDFT1 FEM1B FES FFAR3 FGD6 FGF14 FGFBP1 FHL2 FIBP FICD FIRRM FIS1 FKBP1B FLOT2 FLRT2 FLRT3 FLT1 FLT3LG FMOD FOLR1 FOXC2 FOXD2 FOXF2 FOXJ3 FOXK2 FOXO3 FOXP3 FPGT FPR3 FRMPD1 FRMPD4 FRS3 FRYL FSTL1 FTH1 FUCA1 FUS FUT1 FXR2 FXYD6 FZD9 FZR1 G3BP1 G6PC3 G6PD GAA GABBR2 GABRA4 GADD45GIP1 GAL3ST1 GALE GALNT11 GALNT7 GALT GAR1 GATA4 GATD3 GBP2 GCA GCAT GCH1 GCKR GDAP2 GDE1 GDI1 GDI2 GEMIN2 GFRA2 GFUS GGCT GGPS1 GHITM GIMAP6 GINS1 GINS2 GIPC1 GIPC2 GJA4 GJA5 GLB1L2 GLMN GLO1 GLOD4 GLRX GLRX2 GLRX5 GLS GM2A GMPPA GNA11 GNA14 GNA15 GNAI1 GNAI3 GNAS GNB2 GNE GNG11 GNL3 GNL3L GNPTAB GNRH1 GNS GOLPH3 GOLPH3L GOT2 GPAA1 GPATCH1 GPATCH2L GPATCH3 GPBP1L1 GPD1 GPHN GPI GPN1 GPN3 GPR132 GPR137 GPR143 GPR157 GPR161 GPR162 GPR20 GPR85 GPR87 GPX1 GRAP GRB7 GRIK1 GRIK2 GRIN1 GRK4 GRK5 GRK6 GRM3 GRM5 GRN GRPEL1 GRSF1 GRWD1 GSDMB GSDME GSE1 GSPT1 GSR GSS GSTA1 GSTA3 GSTA4 GSTM3 GSTP1 GTF2A2 GTF2E1 GTF2H5 GTF3A GTF3C3 GTPBP8 GTSE1 GYG1 H1-2 H2AC25 H2AC8 H2AZ1 H2BC11 H2BC12 HACD2 HACD3 HADH HAGH HARS1 HARS2 HAT1 HAUS4 HCCS HDAC1 HDAC2 HEATR1 HEATR3 HECTD3 HECTD4 HEG1 HIBCH HIF1A HIF3A HINFP HK1 HK3 HLA-DOB HLA-DQB2 HMGB2 HMGB3 HMGN5 HMOX1 HNRNPA1 HNRNPAB HNRNPD HNRNPDL HNRNPH1 HNRNPK HNRNPR HOOK2 HOPX HOXA11 HOXD11 HP1BP3 HPF1 HPGDS HRH3 HROB HSBP1 HSD17B10 HSD17B12 HSD17B14 HSDL2 HSF2 HSP90AA1 HSP90AB1 HSPA14 HSPA1A HSPA4 HSPA4L HSPA8 HSPBP1 HSPD1 HTR1E HTRA1 IARS2 ICA1 ICAM2 ICAM3 ICAM5 ICMT ID3 IDI1 IDO1 IDUA IER3 IER5 IFI44 IFNAR1 IFNAR2 IFT140 IFT27 IFT46 IFT52 IGF2R IGFBP7 IGSF9B IKZF2 IKZF3 IL17RA IL18R1 IL1RAP IL1RN IL2RA IL36R ILK IMPA1 IMPDH1 IMPDH2 INF2 ING2 ING3 ING4 INKA2 INPP1 INSIG1 INTS1 IP6K2 IPCEF1 IPO13 IRAK4 IRF1 IRF5 IRF6 ISCU ISOC1 IST1 ITGA1 ITGA2 ITGA4 ITGAE ITGAM ITGAX ITGB2 ITGB3BP ITGB5 ITGB7 ITPKB IVD JAG1 JAK1 JAK2 JAK3 JMJD1C JMJD4 JPT1 JRKL JUN KANK2 KARS1 KAT6A KAZALD1 KCNA1 KCNC4 KCNH6 KCNJ9 KCNK10 KCNK3 KCNMB2 KCNMB3 KCNN3 KCNQ1 KCNQ2 KCNV1 KCTD2 KDELR2 KDELR3 KDM2A KDM3A KDM5C KDM6A KDR KDSR KERA KHDRBS1 KHK KHNYN KIAA0586 KIAA0930 KIF11 KIF14 KIF15 KIF18B KIF1C KIF20A KIF4A KIF5A KIFC1 KIN KITLG KL KLF5 KLHDC2 KLHL24 KLHL3 KLK7 KMT5B KNTC1 KPNA2 KPNA4 KPNA6 KREMEN2 KRR1 KRT10 KRT2 KRT23 KRT37 KRT75 KRT8 KRT9 KTN1 L2HGDH L3MBTL1 LAG3 LAGE3 LAMC1 LAMP2 LAMTOR3 LANCL1 LAP3 LARGE1 LARP1 LASP1 LATS1 LBH LBR LCP1 LDHA LDHB LETMD1 LFNG LGALS1 LGALS3BP LGALS4 LGALS9 LHCGR LIAS LILRB3 LILRB5 LIMD1 LMTK2 LNPEP LOX LOXL2 LPCAT1 LPCAT4 LPGAT1 LPXN LRBA LRCH3 LRIF1 LRIG2 LRP10 LRP2BP LRRC23 LRRC32 LRRC40 LRRC59 LRRC8B LRRK1 LSM3 LSM4 LSM5 LSM6 LSM8 LST1 LTB LTBP3 LTBP4 LUZP2 LY6G5C LY75 LY96 LYPLA1 M6PR MACF1 MAD2L1 MAD2L1BP MAF MAGI2 MAK16 MALT1 MAN2B1 MAP2K4 MAP2K7 MAP3K11 MAP3K3 MAP4K2 MAPK13 MAPK6 MAPK7 MAPK8IP1 MAPKAPK2 MARCKSL1 MAST2 MATN2 MBD2 MBP MBTD1 MC4R MCAM MCF2 MCM10 MCM2 MCM6 MCM7 MDC1 MDH2 MDM4 ME1 ME2 MEA1 MECP2 MED1 MED12 MED9 MEF2C MEGF6 MEGF8 MEIS2 MEST MET METAP1 METTL13 METTL17 METTL25B METTL2B METTL5 METTL9 MGST3 MICAL3 MICALL1 MID2 MIF MINDY2 MIS18A MKI67 MKNK1 MKRN1 MLEC MLF1 MLLT11 MMADHC MMP17 MMP2 MMRN2 MMS19 MNT MNX1 MOAP1 MORF4L2 MOSPD1 MOSPD3 MPC2 MPG MPHOSPH9 MPP1 MPPED1 MPZL1 MR1 MRE11 MRM1 MRM3 MROH7 MRPL12 MRPL19 MRPL2 MRPL23 MRPL3 MRPL4 MRPS12 MRPS15 MRPS2 MRPS28 MRPS30 MRPS33 MRPS35 MRTO4 MSH6 MSL2 MSN MSR1 MSRB2 MT1E MT2A MTA1 MTA2 MTHFSD MTM1 MTMR6 MTNAP1 MTO1 MVK MVP MXD3 MYBL1 MYBPC3 MYC MYCBP MYH7B MYL12B MYLK3 MYO15B MYO16 MYOC MYOF MZT2A N4BP2L1 NAB1 NABP1 NACA NACC2 NAIP NAP1L1 NAPG NBR1 NCAPG NCAPH NCBP1 NCOA3 NCOA6 NCR3 NCSTN NDC1 NDRG4 NDUFA10 NDUFA3 NDUFA8 NDUFA9 NDUFB1 NDUFB11 NDUFB6 NDUFB7 NDUFS4 NDUFS6 NDUFV1 NECTIN2 NEFH NEIL3 NEK11 NELFB NELFCD NELL1 NEMF NENF NEO1 NET1 NETO2 NEU1 NFAT5 NFE2L1 NFE2L2 NFIX NFKB1 NFU1 NHP2 NIN NIPA2 NIPAL3 NIPSNAP1 NIPSNAP2 NIT1 NIT2 NKAPD1 NLE1 NME4 NME5 NOC3L NOD1 NOL6 NOP56 NOSIP NOTCH4 NPC1 NPDC1 NPEPL1 NPHP4 NPLOC4 NPRL3 NPTX1 NQO1 NQO2 NR2F6 NRDE2 NRP2 NT5C NT5C2 NT5DC2 NT5DC3 NTM NUBP2 NUCKS1 NUCLEOLIN NUDC NUDT11 NUDT9 NUP107 NUP188 NUP37 NUP54 NUP58 NUP62 NUP62CL NUP85 NUP98 NVL NXPH3 NXPH4 NXT1 OARD1 OAZ2 OBI1 OBSL1 ODF2 OMD OPTN OR12D2 OR12D3 ORAI3 ORM1 OSBP OSBP2 OSBPL10 OSTF1 OTUB1 OTUD3 OXA1L OXSM P2RX1 P2RX7 P2RY13 PA2G4 PACS2 PAFAH1B3 PAICS PAK2 PAK3 PAK4 PALS1 PAPSS2 PAQR6 PARP1 PARP2 PAX3 PAX8 PBK PCBD1 PCBP4 PCCB PCDH7 PCDHB12 PCDHB6 PCF11 PCGF2 PCGF3 PCIF1 PCLAF PCM1 PCMT1 PCNA PCNT PCSK1N PCSK2 PCYOX1L PCYT1A PDCD11 PDCD5 PDE10A PDE6B PDE6D PDE9A PDHB PDIA6 PDK2 PDK3 PDLIM2 PDLIM4 PDLIM5 PDPR PDS5A PDXK PDZRN3 PEBP1 PELI1 PERP PEX19 PEX7 PFAS PFDN2 PFKFB2 PFN1 PGAM1 PGAP1 PGAP2 PGBD5 PGM1 PGRMC1 PHB1 PHC1 PHGDH PHKA1 PHKB PHKG2 PI4K2A PI4KA PIAS1 PIAS2 PIEZO1 PIGB PIGG PIGK PIGR PIGT PIGV PIGZ PIK3CB PIM1 PIN1 PIP4K2A PIP4K2B PITPNB PITX1 PITX2 PKD1 PKM PLA2G3 PLA2G4A PLA2G5 PLA2G6 PLAUR PLCB4 PLEKHA5 PLEKHG6 PLEKHM1 PLEKHO1 PLIN1 PLK1 PLP2 PLTP PLXNA2 PLXNB2 PLXNB3 PLXNC1 PMEPA1 PMF1 PMM2 PMPCA PMPCB PMVK PNKP PNN PNOC PNP PNPLA3 PODXL2 POLA2 POLD1 POLD2 POLD4 POLDIP2 POLE2 POLG POLH POLR1F POLR2I POLR3C POLR3F POP1 POP4 POP5 PORCN POT1 PPARA PPAT PPFIA2 PPIA PPIF PPM1A PPM1D PPM1G PPOX PPP1R12A PPP1R14B PPP1R15A PPP1R2 PPP1R3C PPP1R8 PPP2CA PPP2R1B PPP2R2A PPP2R3C PPP2R5E PPP6R3 PRC1 PRCP PRDM2 PRDX4 PREP PRKAB2 PRKACA PRKAG1 PRKCG PRKCZ PRKG1 PRKN PRKX PRMT1 PRMT2 PRMT2IP PRMT5 PRODH2 PROM1 PRPF18 PRPF19 PRPF39 PRPF4 PRPF40A PRPH2 PRPS1 PRPS2 PRRC2B PRRX2 PRSS16 PRSS21 PRSS23 PRUNE2 PSAT1 PSD PSG2 PSIP1 PSMA3 PSMA7 PSMB3 PSMB5 PSMB6 PSMB7 PSMB8 PSMC3 PSMC6 PSMD10 PSMD12 PSMD13 PSMD14 PSMD2 PSMD4 PSMD7 PSMD9 PSME1 PSME3IP1 PSME4 PSMG1 PSMG2 PSTPIP1 PSTPIP2 PTBP1 PTGER2 PTGER4 PTGES2 PTGIS PTP4A2 PTPN1 PTPN2 PTPN9 PTPRE PTPRK PTRH2 PTTG1 PTX3 PUF60 PUM2 PUM3 PUS7L PWP1 PWP2 PXMP2 PYCR1 PYGM PYGO1 QDPR QTMAN R3HCC1 R3HCC1L R3HDM2 RAB26 RAB27A RAB33A RAB3D RAB5B RABAC1 RABEPK RABL3 RAC2 RACGAP1 RACK1 RAD1 RAD51B RAD51D RAD54B RALA RALB RALBP1 RAMP1 RAN RAP2B RAPGEFL1 RARRES1 RARRES2 RASL10A RASL11B RASSF8 RBBP4 RBBP5 RBBP6 RBBP7 RBM14 RBM15B RBM22 RBM25 RBM38 RBM41 RBM4B RBM8A RBMX2 RCAN1 RCAN2 RCAN3 RCN2 RCN3 RCOR3 RDH11 RDH5 REEP2 RENBP REPIN1 RETREG2 REV1 REX1BD REXO2 RFC3 RFC5 RFNG RFX3 RFXANK RGCC RGP1 RGS11 RGS13 RGS16 RGS20 RGS4 RGS5 RGS7 RHBDF2 RHCE RHEB RHOA RHOC RHOF RHOT2 RIBC2 RING1 RIOX2 RIPOR1 RIPOR2 RMC1 RMI1 RMND1 RNASE6 RNASEH1 RNASEH2A RNASEL RNF115 RNF144A RNF170 RNF208 RNF39 RNF4 RNF40 RNF7 RNGTT RNMT RNPS1 ROR1 ROR2 RORC RPA1 RPF1 RPIA RPL10 RPL12 RPL13A RPL15 RPL17 RPL22 RPL24 RPL26L1 RPL27A RPL30 RPL31 RPL32 RPL35 RPL35A RPL36 RPL37 RPL38 RPL4 RPL41 RPL7A RPLP0 RPLP2 RPN1 RPP30 RPS12 RPS14 RPS15A RPS16 RPS19 RPS20 RPS21 RPS23 RPS25 RPS27 RPS3 RPS3A RPS4X RPS4Y1 RPS6KA6 RPS7 RPS9 RPSA RRAGB RRBP1 RRM2 RRP15 RRP1B RRP8 RSAD1 RSRP1 RTCB RTF2 RTN2 RTRAF RUNDC3A RUNX1T1 RUVBL1 RUVBL2 RWDD1 RYR1 S100A13 S100A4 S100A6 S1PR4 SAC3D1 SACM1L SAFB2 SAMD14 SAMD4B SAMHD1 SAMM50 SAP18 SAR1A SART1 SAYSD1 SCAMP3 SCAND1 SCARB1 SCARB2 SCCPDH SCG3 SCGN SCN7A SCN8A SCNM1 SCNN1B SCNN1D SCO2 SCP2 SCRN1 SDC1 SDC3 SDCBP SDF2L1 SDHB SEC11A SEC13 SEC14L5 SEC22A SEC23A SEC23IP SEC24A SEC31A SEC61A2 SEC61B SEC62 SECISBP2L SEH1L SELENOW SEMA6C SENP3 SERBP1 SERINC5 SERPINB6 SET SETD2 SETD6 SF3A1 SF3B2 SF3B3 SF3B5 SFRP1 SFRP4 SFXN1 SGK1 SH2D2A SH3GL2 SH3GLB2 SH3PXD2A SH3YL1 SHB SHLD2 SHOC2 SIGIRR SIGLEC9 SIGMAR1 SIPA1L1 SIRT3 SIRT5 SIRT6 SIT1 SIVA1 SKI SKIC8 SKP1 SLC12A8 SLC12A9 SLC14A2 SLC16A3 SLC19A2 SLC1A2 SLC1A5 SLC1A6 SLC20A1 SLC22A17 SLC22A3 SLC22A5 SLC24A1 SLC24A2 SLC25A1 SLC25A10 SLC25A12 SLC25A24 SLC25A38 SLC25A6 SLC27A2 SLC27A5 SLC28A3 SLC2A10 SLC2A11 SLC2A5 SLC35B1 SLC35E2B SLC35F2 SLC37A4 SLC38A1 SLC39A1 SLC39A6 SLC3A2 SLC41A3 SLC43A3 SLC49A3 SLC4A3 SLC50A1 SLC61A1 SLC6A16 SLC75A1 SLC7A1 SLC7A5 SLC7A6 SLC7A7 SLC7A8 SLC9A7 SLC9D1 SLCO1A2 SLCO3A1 SLIRP SLITRK2 SLK SLPI SMARCC1 SMARCD1 SMARCD2 SMARCE1 SMC1A SMC2 SMC4 SMG5 SMG6 SMG9 SMIM8 SMO SMPDL3B SMS SNAI2 SNAP23 SNAPC4 SNCG SNED1 SNF8 SNRNP25 SNRNP27 SNRPA1 SNRPD1 SNTA1 SNU13 SNX13 SNX17 SNX24 SNX6 SOBP SOCS1 SOCS2 SOCS7 SOD1 SOD2 SORCS3 SOS1 SOS2 SOX10 SOX3 SOX4 SP140 SPAG5 SPAG9 SPARCL1 SPATA2 SPATS2L SPCS1 SPDEF SPDL1 SPG11 SPG21 SPHK2 SPI1 SPIDR SPOCK3 SPRED2 SPTAN1 SPTB SPTBN1 SPTBN5 SPX SQSTM1 SREBF1 SREK1 SREK1IP1 SRM SRP14 SRP54 SRPRB SRR SRRM1 SRSF11 SRSF3 SRSF7 SS18 SSB SSBP1 SSR1 SSRP1 SSX7 ST13 ST3GAL2 ST8SIA4 ST8SIA5 STAP1 STARD8 STAT4 STIL STK11 STK16 STMN3 STOML2 STON1 STRADA STRN STUB1 STX16 STX2 STX4 STXBP1 STXBP5L SUB1 SULT1A2 SULT1E1 SULT2B1 SUMO1 SUOX SUPT4H1 SUPT7L SUPV3L1 SUV39H1 SUZ12 SVEP1 SYF2 SYMPK SYNCRIP SYNE3 SYPL1 SYT13 SYT5 SZT2 TAB2 TAC3 TACC3 TADA3 TAF12 TAF1B TAF1C TAF4 TAGLN TAL1 TANC2 TAOK2 TARDBP TARS1 TASP1 TATDN2 TAX1BP3 TBC1D17 TBC1D4 TBCCD1 TBCE TBKBP1 TBL2 TBP TBPL1 TBX5 TCEA1 TCEA2 TCERG1 TCF12 TCN1 TCP1 TDG TDP1 TDP2 TECPR2 TEF TEKT2 TENT4A TEP1 TERF2IP TESC TESK1 TEX30 TFAP2A TFB1M TFF3 TFPI2 TFPT TGDS TGFA TGFBI THAP11 THBD THBS3 THOC7 THYN1 TICAM1 TIE1 TIMM8B TIMM9 TIMP3 TIMP4 TIPIN TJAP1 TJP3 TKFC TKT TLE1 TLE5 TLN1 TLR7 TMA16 TMBIM4 TMBIM6 TMED1 TMED10 TMED2 TMED3 TMEM109 TMEM127 TMEM140 TMEM177 TMEM184B TMEM204 TMEM208 TMEM231 TMEM260 TMEM35A TMEM39A TMEM39B TMEM41B TMEM51 TMEM59 TMEM97 TMEM9B TMF1 TMPO TMSB10 TMX1 TNF TNFRSF10B TNFRSF4 TNFSF10 TNFSF14 TNFSF8 TNIP1 TNIP2 TNN TNNI3 TNNI3K TNNT1 TNNT2 TNNT3 TNRC6B TNS1 TNS4 TOLLIP TOMM20 TOMM40 TOMM70 TOP2A TOP2B TOR1A TP53AIP1 TPGS2 TPI1 TPM1 TPPP TPX2 TRA2B TRAF3IP3 TRAF5 TRAF6 TRAP1 TRAPPC3 TRAPPC6A TRAPPC8 TRDMT1 TRHDE TRIAP1 TRIB1 TRIB2 TRIB3 TRIM13 TRIM14 TRIM2 TRIM23 TRIM28 TRIM3 TRIM32 TRIM45 TRIM52 TRIM62 TRIP10 TRMO TRPC4 TRPC6 TRPM1 TRPS1 TRPV4 TSC22D2 TSEN34 TSKS TSLIG3A TSNAX TSPAN12 TSPAN14 TSPAN4 TSPAN6 TSPOAP1 TSPYL1 TSPYL5 TTBK2 TTC23 TTF2 TTI1 TTK TTLL7 TUBA1A TUBB4B TUBB6 TUBD1 TUBGCP3 TULP4 TUSC2 TWF2 TXLNA TXLNG TXN TXN2 TXNL4A TXNRD1 TYMP TYMS TYROBP TYW1 TYW2 U2AF1 U2AF2 UBA2 UBE2C UBE2E1 UBE2I UBE2N UBE2S UBE3A UBE4B UBN1 UBR4 UBR7 UCHL5 UEVLD UFSP2 UGT8 ULK2 UMPS UNC119B UNC13A UNC45A UPF2 UQCRC1 UQCRC2 UQCRFS1 URI1 UROS USP10 USP20 USP34 USP39 USP7 UTP18 UTP3 VAMP1 VAPA VAPB VAT1 VBP1 VCP VDAC2 VDAC3 VGF VILL VIM VKORC1 VPS26C VPS4A VPS53 VRK1 VSIG4 WAC WAPL WASHC4 WASHC5 WBP4 WDHD1 WDR1 WDR13 WDR25 WDR43 WDR48 WDR70 WDR91 WDTC1 WEE1 WFDC2 WHRN WIPF2 WIPI2 WLS WNT4 WNT6 WSB2 WWC3 XBP1 XDH XPNPEP1 XPO1 XPO6 XRCC5 XRCC6 XYLT2 YIF1A YIPF1 YIPF5 YKT6 YLPM1 YTHDC1 YTHDF1 YTHDF2 YTHDF3 ZBTB1 ZBTB22 ZBTB3 ZC3H11A ZC3H4 ZC3H7A ZC3HAV1 ZC4H2 ZCCHC24 ZDHHC13 ZDHHC3 ZFHX3 ZFP36 ZFR2 ZFYVE21 ZKSCAN8 ZMIZ2 ZNF146 ZNF148 ZNF154 ZNF16 ZNF180 ZNF185 ZNF197 ZNF227 ZNF234 ZNF250 ZNF253 ZNF264 ZNF267 ZNF282 ZNF302 ZNF337 ZNF33B ZNF34 ZNF35 ZNF350 ZNF354A ZNF365 ZNF384 ZNF385D ZNF395 ZNF44 ZNF442 ZNF460 ZNF500 ZNF510 ZNF512B ZNF518A ZNF532 ZNF550 ZNF551 ZNF672 ZNF675 ZNF688 ZNF75D ZNF76 ZNF783 ZNF804A ZNF83 ZNHIT3 ZRSR2 ZSCAN32 ZSWIM1 ZWILCH ZYX
